Paper: PMC7880683 (part 2 of 2)
Source: Rummagene, which extracts columns of genes from supplementary tables. Genes are given as human symbols even where the study used another organism, and not in the table's order.

Column: elife-64370-supp2.xlsx-Confirmed_by_qPCR-Human_ortholog
Caption: al., 2016, including sox10, snai2, pax7, chd7, and semaforin (sema3fa) are bound by SATB2 (**Supplementary file 2**)  Differential gene expression list of primary MCR:SATB2 vs MCR:EGFP tumors by RNA-seq (Sheet 1).Genes confirmed by qPCR on a large panel of primary MCR:SATB2 tumors versus MCR:EGFP tumors. Red is upregulated, green is downregulated. (Sheet 2). Best human ortholog prediction with DIOPT (Sheet 3). MCR tumors RNA-seq data matched with human orthologs (Sheet 4). Input for GSEA analysis on MCR tumors (Sheet 5). Input for IPA analysis on MCR tumors (Sheet 6). SATB2 bound genes based on SATB2 ChIP-seq in MCR:SATB2 tumor (Sheet 7). DIOPT human ortholog prediction of SATB2 bound targets (Sheet 8), and humanized SATB2 bound target list (Sheet 9) used for overlap in Biovenn with published TFAP2A active targets in Figure 3D. Overlap of significant genes with with ChIP-seq to determine SATB2-bound and SATB2-associated loci that are misexpressed. (Sheet 10)
Genes (33): ADAM28 ARPC1A C6 CAMK2N2 CHD7 CITED2 CSF1R DPYSL5 DUSP6 EMILIN1 ESRRG FBN2 FGFR4 FN1 GSN HDAC1 IGF2BP3 ITGA6 KLF13 KLF6 KRT15 LIFR MAOB NRP2 PDGFA RHOBTB2 RUNX2 SEMA3A SEMA3F SNAI2 SOX2 VEGFD VIM

Column: elife-64370-supp2.xlsx-IPA_INPUT-HUMAN_GENE
Genes (805): ABAT ABCA1 ABCC6 ACTR2 ACVRL1 ADAM12 ADAMTS3 ADARB1 ADCY2 ADD3 ADGRF5 ADGRG1 ADGRL2 ADIPOR2 ADISSP ADRA2B ADRB3 ADSS1 AGTRAP AHNAK AHR AIF1L ALAS2 ALDH1L1 ALDH7A1 AMER2 ANK1 ANKEF1 ANKRD6 ANPEP AOX1 APC2 APH1B APLP1 APOF AQP3 AR ARHGAP32 ARHGAP4 ARHGEF17 ARHGEF28 ARHGEF40 ARL4D ARRDC2 ARSA ASAP2 ASF1B ATOX1 ATP1B2 ATP6V1C1 ATRNL1 AVIL AVPI1 AVPR2 B3GNT9 B4GALNT2 B4GALT5 BAG3 BAHCC1 BCL2 BCL2L11 BCO2 BEST1 BICC1 BICD1 BIRC7 BLM BLTP3B BMP7 BOK BSCL2 BTG1 BZW1 C11orf96 C1QTNF7 C3AR1 C4B C5orf24 C6 C7 CA2 CA6 CACNA1D CACNA1H CACNB3 CACNB4 CACYBP CADM1 CALCR CAMTA1 CAPG CARTPT CASP1 CBS CBX7 CC2D2A CCDC39 CCDC88C CCKBR CCL17 CCN2 CCND2 CCNP CD151 CD200R1 CD34 CD58 CD74 CD9 CD99 CDC42SE2 CDH11 CDH18 CDH9 CDK19 CDK2 CENPK CENPN CERS4 CES4A CFAP20 CFAP70 CFH CHD3 CHN1 CHST12 CHST2 CITED1 CKB CLDN4 CLMN CLUH CNGA2 CNKSR3 CNN1 CNN3 COL15A1 COL17A1 COL5A2 COL6A3 COL9A2 COPB2 COX4I2 COX8A CPE CPOX CRELD1 CRIP2 CRTAC1 CRY2 CRYBG1 CSF1R CSPG4 CSPG5 CTNNA2 CTNND2 CTSG CTSH CTSL CXCL12 CXXC5 CYB561A3 CYBRD1 CYGB CYP24A1 CYP2J2 CYP3A4 CYP7B1 DAB2 DAPK3 DCLK1 DCLK2 DDIT4 DDR2 DENND2B DGAT1 DIPK1A DIPK1C DIXDC1 DKK1 DLG2 DLGAP3 DNAH2 DNAJB1 DNAJC12 DNAJC14 DNM3 DNMBP DNPH1 DOCK5 DOK2 DOK6 DOP1B DPYSL2 DRAXIN DRC7 DSCAM DSP DUSP29 DVL1 DYNLL1 DYNLT3 ECM2 ECRG4 EDNRA EEF2 EHD2 ELL ELMO2 EMILIN1 ENDOD1 EPCAM EPDR1 EPN3 ERBB3 ERC2 ERP27 ERRFI1 ETNK1 EVPL FA2H FAABTP FAM107B FAM135B FAM20C FAM221A FARP1 FAT2 FAT3 FBXO32 FBXO6 FCGBP FGFBP2 FGFR4 FHIP1B FHIT FIBP FKBP1B FKBP4 FMO5 FN1 FNBP1 FRMD8 FRRS1 FST FSTL1 FZD2 FZD4 GADD45A GAL3ST1 GAL3ST4 GCH1 GDF6 GFUS GGACT GGH GHR GINS2 GJA1 GJA4 GJB3 GJB4 GLDN GLS GM2A GMFB GMPR2 GNE GNG5 GOLM2 GPAT3 GPC5 GPM6A GPR37 GPT2 GRAMD1B GREB1 GRID1 GRIN2B GRK1 GRM1 GRPEL1 GSTM3 GSTO1 GUSB GZMM H1-3 H1-5 H2BC1 H2BC21 H3C6 HAPLN3 HAUS3 HBE1 HBZ HDAC5 HDIP1 HEBP2 HELLS HHIPL1 HIGD1A HINT1 HIVEP2 HIVEP3 HLA-DPA1 HLA-E HMCN1 HMGB2 HMGN3 HMOX1 HNRNPC HPF1 HPS1 HPS3 HS6ST1 HSD11B2 HSP90AA1 HSPA1L HSPB8 HTR4 HTRA1 HYAL1 HYAL2 IFI27 IFI44 IFIT1B IGDCC4 IGF2BP2 IGF2BP3 IGFBP3 IGFBP5 IGFBP6 IL17RA IL21R IL34 IMPDH1 INHBB INKA1 INPPL1 IRAG2 IRF5 ISM2 ITGA2 ITGA6 ITGAL ITGB4 ITIH3 ITPKB JAM3 JARID2 JCAD JUP KCNC4 KCNK5 KCNK6 KCTD1 KCTD4 KDM6B KIAA1549 KIAA1755 KIDINS220 KIF1A KIF26B KIT KITLG KLF6 KLF9 KLHDC9 KNL1 KNSTRN KRT13 KRT15 KRT17 KRT18 KRT8 KYAT3 LAMA1 LAMB2 LAMTOR5 LARGE1 LGI1 LGI2 LIG1 LIMK2 LMNA LMNB1 LOXL4 LPIN1 LPL LRP1 LRP1B LRRC8A MAN2B2 MAOB MAP3K1 MAP3K15 MAP3K5 MAPK8IP3 MATCAP1 MBP MC1R MCAM MCHR1 MCHR2 MCM2 MCM5 MCM6 MDH1 MDK ME3 MEGF10 MEGF6 MGAT4B MIA MICAL3 MLPH MMP15 MMP9 MPDU1 MPEG1 MPND MRC2 MREG MS4A4A MT2A MTA2 MUC5AC MX1 MYADM MYH7B MYL9 MYOF NAA40 NAE1 NATD1 NAV2 NAV3 NAXE NBEAL1 NCAM1 NCAPD3 NCAPG2 NCBP2 NDRG3 NDRG4 NDUFS3 NDUFV2 NEDD4L NEDD8 NEU3 NEXMIF NFIL3 NFIX NGEF NHS NKX6-2 NLK NLRC3 NMRK2 NOD2 NOTCH3 NPC1 NQO1 NR1I2 NRCAM NTRK3 NUFIP2 NXPE3 OAZ2 OCIAD2 OCLN OPTN OSBPL1A OSGIN1 OXR1 P4HA1 P4HA2 PAH PALM PAMR1 PAPLN PAPPA2 PARVA PAX3 PAX7 PBX1 PCLO PDCD1LG2 PDCD4 PDE10A PDE4DIP PDGFRA PDGFRL PDK2 PDPK1 PEBP1 PELI1 PELI2 PFKFB4 PFKP PGM1 PGM2 PHEX PHLDB1 PHOSPHO1 PIR PITPNC1 PKD2 PKNOX1 PLAU PLCXD1 PLD1 PLEKHG4B PLEKHG5 PLIN3 PLOD2 PLP1 PLPP2 PLXNA3 PLXNA4 PMM1 PMP22 PNP POLR1E POR PPARD PPDPF PPL PPP1R13B PPP1R1B PPP1R9A PPP1R9B PRDX1 PRDX2 PRDX4 PRIM2 PRIMPOL PRKAB1 PRKCE PRPSAP1 PRR36 PRR5 PRRG2 PRSS36 PRXL2B PSIP1 PTDSS2 PTGIR PTGR1 PTMA PTPN13 PTPN3 PTPRE PTPRG PTPRS PTTG1 PUF60 PYCARD PYGM RAB11A RAC3 RADIL RAI14 RAP1GAP RAP2B RASEF RASGRP3 RASSF7 RASSF8 RBMS2 RCN1 RDH12 REG1B REG3A REM1 RFPL4B RGL1 RGS16 RHBDF1 RHOBTB2 RHOG RIC8A RIN1 RIOK3 RND3 RNPEPL1 ROCK2 RPE65 RRBP1 RRM2 RSAD2 RTCA RUNX2 RUNX3 RXRG SACK1C SAMD3 SAMHD1 SCN4A SDAD1 SEMA3A SEMA3G SEMA4A SEMA4B SEMA4D SEPHS1 SERINC2 SERP1 SERPINB6 SERPINH1 SF3B5 SGK1 SH2B3 SH3BGRL2 SH3GLB2 SH3PXD2B SI SIPA1L1 SLC12A4 SLC12A6 SLC12A7 SLC13A2 SLC15A2 SLC16A1 SLC20A1 SLC22A2 SLC22A7 SLC23A1 SLC27A2 SLC27A6 SLC2A9 SLC35F1 SLC38A11 SLC38A3 SLC39A9 SLC3A2 SLC43A2 SLC44A1 SLC4A1 SLC4A10 SLC4A5 SLC6A14 SLC6A15 SLC6A8 SLCO3A1 SLCO5A1 SLITRK6 SLMAP SMAD4 SMAD6 SMAP2 SMARCA5 SMARCD3 SMC2 SMC6 SMO SNPH SNTG2 SNX18 SNX33 SOAT1 SOCS2 SP9 SPAG5 SPAG9 SPART SPINK1 SPINT2 SPON2 SQLE SRGAP3 SSH1 SSH2 SSPN ST14 ST8SIA4 STARD13 STARD9 STAT5B STK10 STK17A STMN1 STON2 STOX1 STX12 SUB1 SVIL SYDE2 SYNE2 SYNM SYT1 SYTL1 SYTL2 TANC1 TARS3 TBC1D20 TBC1D4 TCIRG1 TEAD1 TECPR1 TECTA TENM1 TF TFAP2A TFAP2C TFRC TGFB1 TGFBI TGFBR1 TGFBR2 TGFBR3 TGM1 THBS1 THYN1 TIAM1 TIMD4 TIMP2 TJP2 TLE3 TLL1 TLN2 TM4SF1 TMA7 TMEFF1 TMEFF2 TMEM106A TMEM121B TMEM125 TMEM130 TMEM178B TMEM243 TMEM263 TMEM50A TMEM59L TMSB4X TMTC2 TNC TNFAIP2 TNFRSF11A TNFSF10 TNFSF11 TNMD TNRC18 TNS2 TP53I11 TP63 TREH TRIM35 TRIM45 TRIM47 TRIM63 TRPC5 TRPV4 TSC1 TSKU TSPAN10 TTC38 TUB TUBA1A TUBA4A TUBB2B TYMS TYRP1 UAP1L1 UBE2Q2 UBE2QL1 UCK2 UCP3 UGCG ULK1 ULK2 URGCP USP54 VANGL1 VAT1 VAV3 VEGFD VIM VMO1 VPS72 VPS9D1 WASF1 WASF3 WFS1 WNK1 WWC1 XKR9 YJEFN3 YWHAG YWHAQ ZAN ZBTB47 ZDHHC2 ZFPM1 ZFYVE21 ZG16 ZHX3 ZNF142 ZNF423 ZNF506 ZNF622 ZNF648 ZNF652 ZNF664-RFLNA ZNF827
